Gene lists read by software from the paper's tables and supplementary files (Rummagene). Names were converted to human gene symbols, whatever the organism studied; row order is not kept.

Genes (291): AARS1, ACTN4, ADAR, AHNAK, AIMP1, AIMP2, AKR1B10, ALDH1A1, ALDOA, ANP32A, ANP32B, ANP32E, AP3B1, AP3D1, ATP5F1A, ATP5F1B, C1QBP, CALR, CAPRIN1, CCT3, CCT6A, CCT7, CCT8, CLTC, COPA, COPB1, COPG1, CPSF1, CSDE1, CSTB, CTR9, DARS1, DDB1, DDX21, DDX23, DDX5, DDX6, DHX15, DHX30, DHX36, DHX9, DYNC1H1, EEF1D, EEF1G, EEF2, EFTUD2, EIF2AK2, EIF3A, EIF3B, EIF3D, EIF3E, EIF3F, EIF3G, EIF3I, EIF3K, EIF3L, EIF3M, EIF5B, EIF6, ENO1, EPB41L2, EPRS1, ERH, FABP5, FASN, FAU, FBL, FLNA, FLNB, FLNC, G3BP1, G3BP2, GANAB, GAPDH, GPI, GSTP1, H1-1, H4C1, HDGFL2, HDLBP, HNRNPA0, HNRNPA2B1, HNRNPA3, HNRNPAB, HNRNPD, HNRNPDL, HNRNPK, HNRNPL, HNRNPU, HNRNPUL1, HSD17B10, HSP90AA1, HSP90AB1, HSP90B1, HSPA5, HSPA8, HSPA9, HSPD1, HSPE1, HUWE1, IARS1, IGF2BP1, IGF2BP2, IGF2BP3, ILF2, ILF3, IQGAP1, KARS1, KATNAL2, KPNA2, KPNA4, KRT1, KRT10, KRT18, KRT2, KRT79, KRT8, KRT84, KRT9, LARP1, LARS1, LDHA, LGALS1, LIN28B, LMNA, LSM6, MATR3, MCM4, MIF, MRPL53, MRPL54, MRPL55, MYBBP1A, MYH9, MYL6, NAA38, NACA, NAP1L1, NARS2, NCBP1, NES, NOLC1, NOP56, NPM1, NQO1, NSUN2, NUCLEOLIN, OLA1, P4HB, PA2G4, PABPN1, PDIA3, PDIA4, PFN1, PFN2, PHF5A, PKM, PM20D2, POLR2A, PPIA, PPM1G, PPP6R3, PRDX1, PRDX2, PRPF19, PRPF4, PRPF8, PSMB2, PSMD2, PTBP1, PTRH2, RACK1, RARS1, RBM3, RO60, RPL11, RPL13, RPL14, RPL18, RPL22, RPL23A, RPL24, RPL27A, RPL3, RPL30, RPL31, RPL38, RPL4, RPL5, RPL7, RPL7A, RPL8, RPL9, RPLP2, RPS10, RPS12, RPS13, RPS14, RPS15A, RPS16, RPS18, RPS19, RPS2, RPS20, RPS21, RPS25, RPS27, RPS27L, RPS28, RPS29, RPS3, RPS3A, RPS5, RPS6, RPS7, RPS8, RPS9, RPSA, RTCA, RUVBL1, SART3, SERBP1, SET, SF3B2, SF3B3, SFPQ, SLC25A3, SLC25A5, SLIRP, SND1, SNRNP200, SNRNP70, SNRPA, SNRPA1, SNRPB2, SNRPD1, SNRPD2, SNRPD3, SNRPE, SNRPF, SNRPG, SNU13, SPTAN1, SPTBN1, SRP14, SRP19, SRP54, SRP68, SRP72, SRP9, SRPK2, SRRM2, SRSF1, SRSF2, SRSF3, SRSF5, SRSF6, SRSF7, SSB, SSRP1, STAU1, STRAP, STRBP, SUB1, SUPT16H, SUPT4H1, SUPT5H, SURF2, SYNCRIP, TCOF1, TLN1, TOP1, TOP2B, TPI1, TPR, TRNT1, TUBB, TUFM, TXN, U2AF2, UGDH, USP10, VARS1, VCP, VIL1, XRCC5, XRCC6, YBX1, ZC3HAV1, ZFR, ZNF622
Column: supp_064006.117_Supplemental_Table_S1.xlsx-DENV1_and_3_Rep_2-Gene_names
Caption: Supplemental Material

Genes (1360): AARS1, ABCD3, ABCE1, ABCF1, ABRACL, ACAA1, ACACA, ACAT1, ACAT2, ACIN1, ACLY, ACO2, ACOT13, ACP1, ACSL4, ACTB, ACTBL2, ACTG1, ACTN1, ACTN4, ACTR1A, ACTR3, ADAR, ADD1, ADH5, ADI1, ADSS2, AHCY, AHNAK, AHSA1, AIFM1, AIMP1, AIMP2, AIP, AKAP8, AKR1B1, AKR1B10, AKR1C1, AKR1C2, ALB, ALDH18A1, ALDH1A1, ALDH2, ALDH3A2, ALDOA, ALDOC, ALYREF, ANAPC4, ANKFY1, ANKRD28, ANP32A, ANP32B, ANP32E, ANXA1, ANXA3, ANXA4, ANXA5, AP1B1, AP1G1, AP1M1, AP2B1, AP2S1, AP3B1, AP3D1, AP3M1, AP3S1, APEH, APEX1, API5, APMAP, APOB, APRT, ARCN1, ARF4, ARF5, ARHGAP5, ARHGDIA, ARL1, ARPC1B, ARPC2, ARPC3, ARPC5L, ASCC2, ASCC3, ASNS, ASPH, ATAD3B, ATIC, ATL3, ATP1A1, ATP1B3, ATP2A2, ATP5F1A, ATP5F1B, ATP5F1C, ATP5F1D, ATP5ME, ATP5MG, ATP5MK, ATP5PB, ATP5PD, ATP5PO, ATP6V1A, BAG2, BANF1, BCAT1, BCCIP, BID, BIRC6, BLVRA, BLVRB, BPNT1, BRD4, BSG, BTF3, BTF3L4, BUB3, BYSL, BZW1, C1QBP, C9orf43, CA2, CAB39, CACYBP, CAD, CALR, CALU, CAND1, CANX, CAP1, CAPN1, CAPNS1, CAPRIN1, CAPZA1, CAPZA2, CAPZB, CARHSP1, CARS1, CBR1, CCAR2, CCDC124, CCDC47, CCNL1, CCS, CCT2, CCT3, CCT4, CCT5, CCT6A, CCT7, CCT8, CDC37, CDC42, CDC5L, CDC73, CDK1, CDV3, CERS6, CFDP1, CFL1, CFL2, CHCHD1, CHD1, CHD4, CHLSN, CHMP4B, CIRBP, CISD2, CKAP4, CKB, CLIC1, CLIC4, CLIP1, CLPTM1, CLTC, CMPK1, CMSS1, CNBP, CNN2, CNN3, CNOT1, COA3, COIL, COLGALT1, COMMD3, COMT, COPA, COPB1, COPB2, COPE, COPG1, COPS2, COPS3, COPS4, COPS5, COPS6, COPS7A, COPS7B, COPS8, COPZ1, CORO1B, CORO1C, COX4I1, COX5A, COX6B1, COXFA4, CPD, CPNE1, CPOX, CPSF1, CPSF2, CPSF6, CPSF7, CRKL, CROCC, CRYZ, CS, CSDE1, CSE1L, CSNK2A2, CSTB, CTCF, CTNNA1, CTNNB1, CTPS1, CTPS2, CTR9, CTSA, CTSB, CTSC, CTSD, CTTN, CUL1, CUL3, CUTA, CWC22, CYB5A, CYB5B, CYB5R3, CYC1, CYCS, CYFIP1, CYP51A1, DAD1, DAP3, DARS1, DAZAP1, DBI, DBN1, DCAF1, DCTN2, DCTN3, DDB1, DDOST, DDRGK1, DDX1, DDX17, DDX18, DDX21, DDX23, DDX47, DDX5, DDX6, DEK, DHCR7, DHX15, DHX30, DHX36, DHX9, DIAPH1, DICER1, DKC1, DLAT, DLD, DLST, DNAJA1, DNAJA2, DNAJA3, DNAJB1, DNAJC13, DNM1L, DNM2, DNMT1, DPP3, DPYSL2, DR1, DRAP1, DRG1, DSTN, DUT, DYNC1H1, DYNC1I2, DYNC1LI1, DYNC1LI2, DYNLT1, EBP, ECH1, ECHS1, EDC3, EDC4, EDF1, EEA1, EEF1B2, EEF1D, EEF1G, EEF2, EFTUD2, EGFR, EIF1, EIF2A, EIF2AK2, EIF2B1, EIF2B2, EIF2S1, EIF2S2, EIF3A, EIF3B, EIF3D, EIF3E, EIF3F, EIF3G, EIF3I, EIF3J, EIF3K, EIF3L, EIF3M, EIF4A1, EIF4A2, EIF4A3, EIF4B, EIF4G1, EIF4G2, EIF4H, EIF5, EIF5B, EIF6, ELAC2, ELAVL1, ELOB, ELOC, ELP1, ELP3, EMC1, ENO1, EPB41, EPB41L2, EPRS1, ERH, ERI1, ERLIN2, ERO1A, ERP29, ESD, ESF1, ESYT1, ETF1, ETFA, ETFB, EXOSC1, EXOSC10, EXOSC2, EXOSC4, EXOSC7, EXOSC8, EZR, FABP1, FABP3, FABP5, FAM162A, FARSA, FARSB, FASN, FAU, FBL, FBXO2, FBXO22, FDPS, FEN1, FH, FIS1, FKBP11, FKBP3, FKBP4, FLII, FLNA, FLNB, FLNC, FN1, FNTA, FRMPD4, FTH1, FTL, FTSJ1, FXR1, G3BP1, G3BP2, G6PD, GAK, GANAB, GAPDH, GAR1, GART, GATB, GATC, GCLC, GCLM, GCN1, GDI2, GEMIN4, GEMIN5, GFPT1, GGH, GID8, GLG1, GLO1, GLRX3, GLRX5, GMFB, GMPS, GNL1, GOLGA4, GOLGB1, GOT1, GOT2, GPI, GPS1, GRB2, GRHPR, GRSF1, GRWD1, GSR, GSS, GSTM2, GSTM3, GSTO1, GSTP1, GTF2F2, GTF2I, GTF3C3, GYG1, H1-1, H1-5, H4C1, HACD3, HADHA, HADHB, HARS1, HARS2, HBS1L, HDAC2, HDAC6, HDGF, HDGFL2, HDLBP, HEATR5A, HEXIM1, HGD, HIBADH, HIGD1A, HINT1, HINT2, HLTF, HMGA1, HMGA2, HMGB1, HMGB2, HMGCS1, HNRNPA0, HNRNPA2B1, HNRNPA3, HNRNPAB, HNRNPD, HNRNPDL, HNRNPH1, HNRNPH3, HNRNPK, HNRNPL, HNRNPM, HNRNPU, HNRNPUL1, HPRT1, HSD17B10, HSD17B11, HSD17B12, HSD17B4, HSP90AA1, HSP90AB1, HSP90B1, HSPA4, HSPA5, HSPA8, HSPA9, HSPB1, HSPD1, HSPE1, HSPH1, HTATIP2, HTATSF1, HUWE1, HYOU1, IARS1, IARS2, IDE, IDH1, IDH2, IDI1, IFT25, IGF2BP1, IGF2BP2, IGF2BP3, IGF2R, ILF2, ILF3, IMMT, IMP3, IMPDH1, IMPDH2, IPO4, IPO5, IPO7, IPO9, IQGAP1, IQGAP2, ISG15, ITGB1, ITGB5, ITPA, IWS1, JAGN1, JMJD6, JUP, KARS1, KDELR2, KDM1A, KHDRBS1, KHSRP, KIF14, KIF5B, KPNA1, KPNA2, KPNA3, KPNA4, KPNB1, KRT1, KRT10, KRT12, KRT13, KRT14, KRT16, KRT18, KRT19, KRT2, KRT4, KRT5, KRT6B, KRT8, KRT9, KTN1, LACTB2, LAMB1, LAMP1, LAMP2, LAP3, LARP1, LARP4, LARP7, LARS1, LASP1, LDHA, LDHB, LEO1, LGALS1, LIN28B, LMAN1, LMNA, LMNB1, LONP1, LRP1, LRPPRC, LRRC47, LRRC59, LRRFIP1, LSM1, LSM2, LSM3, LSM4, LSM6, LTV1, LUC7L2, LUC7L3, LYAR, MACF1, MAGEB1, MAGEB2, MAGED2, MAN2A1, MANF, MAP1A, MAP1B, MAP4, MAPK1, MAPRE1, MAPRE2, MARCKS, MAT2A, MATR3, MCM2, MCM3, MCM4, MCM5, MCM6, MCM7, MCTS1, MDH1, MDH2, MDN1, ME1, MEPCE, MGST1, MICU1, MIF, MIX23, MMS19, MOV10, MPST, MRPL1, MRPL10, MRPL11, MRPL13, MRPL14, MRPL15, MRPL17, MRPL18, MRPL19, MRPL20, MRPL21, MRPL22, MRPL23, MRPL27, MRPL28, MRPL3, MRPL32, MRPL34, MRPL37, MRPL38, MRPL39, MRPL40, MRPL41, MRPL43, MRPL44, MRPL46, MRPL47, MRPL48, MRPL49, MRPL53, MRPL55, MRPS10, MRPS11, MRPS14, MRPS16, MRPS17, MRPS18A, MRPS2, MRPS22, MRPS23, MRPS25, MRPS27, MRPS28, MRPS31, MRPS33, MRPS34, MRPS35, MRPS6, MRTO4, MSH6, MSI2, MSMO1, MSN, MTA2, MTAP, MTCH2, MTHFD1, MTPN, MTREX, MTTP, MYBBP1A, MYDGF, MYH10, MYH14, MYH9, MYL6, MYO18A, NAA15, NAA38, NAA50, NACA, NAF1, NAMPT, NAP1L1, NAP1L4, NARS1, NARS2, NASP, NAXE, NBAS, NCAPD2, NCAPG, NCBP1, NCBP2, NCKAP1, NCLN, NDUFA5, NDUFAF3, NDUFS3, NDUFS8, NEB, NES, NHERF1, NHP2, NIPBL, NIPSNAP1, NMD3, NME1, NME3, NOB1, NOL6, NOLC1, NONO, NOP10, NOP56, NOP58, NPEPPS, NPLOC4, NPM1, NPM3, NQO1, NR2C2AP, NRDC, NSF, NSFL1C, NSUN2, NSUN5, NT5C2, NUCLEOLIN, NUDC, NUDT21, NUDT5, NUMA1, NUP107, NUP155, NUP160, NUP205, NUP85, NUTF2, OAT, OGDH, OLA1, OSBP, OSTC, OTUB1, P3H1, P4HA1, P4HA2, P4HB, PA2G4, PABPC1, PABPC4, PABPN1, PACSIN2, PAF1, PAFAH1B2, PAFAH1B3, PAICS, PAIP1, PAIP2, PARK7, PARP1, PARVA, PAXBP1, PC, PCBD1, PCBP1, PCBP2, PCNA, PDAP1, PDCD10, PDCD11, PDCD5, PDCD6, PDCD6IP, PDHA1, PDHB, PDIA3, PDIA4, PDIA6, PDLIM1, PDLIM5, PEBP1, PELO, PELP1, PEPD, PFAS, PFDN1, PFDN2, PFDN4, PFDN5, PFDN6, PFKM, PFN1, PFN2, PGAM1, PGD, PGK1, PGM1, PGRMC1, PHAX, PHB1, PHB2, PHF5A, PHF6, PHGDH, PHPT1, PIP4K2A, PIP4K2C, PIR, PKM, PLD1, PLD3, PLEC, PLIN3, PLOD1, PLOD2, PLOD3, PLPBP, PLS3, PM20D2, PMPCA, PMVK, POLR1A, POLR1B, POLR2A, POLR2B, POLR2C, POLR2D, POLR2E, POLR2G, POLR2H, POLRMT, PON2, POP1, POP5, POP7, POR, PPA1, PPA2, PPIA, PPIB, PPIG, PPIH, PPM1G, PPP1CA, PPP1CC, PPP1R12A, PPP2R1A, PPP6C, PPP6R3, PRDX1, PRDX2, PRDX3, PRDX4, PRDX5, PRDX6, PRIM2, PRKAG1, PRKAR2A, PRKCI, PRKCSH, PRKDC, PRKRA, PRMT1, PRMT5, PROM1, PRPF19, PRPF4, PRPF40A, PRPF6, PRPF8, PRPS1, PRXL2A, PSAT1, PSIP1, PSMA1, PSMA2, PSMA3, PSMA4, PSMA5, PSMA6, PSMB1, PSMB2, PSMB3, PSMB4, PSMB5, PSMB6, PSMB7, PSMC1, PSMC2, PSMC3, PSMC4, PSMC5, PSMC6, PSMD1, PSMD10, PSMD11, PSMD12, PSMD13, PSMD2, PSMD3, PSMD5, PSMD6, PSMD7, PSMD8, PSME1, PSME2, PSME4, PSMF1, PSMG1, PSPC1, PSPH, PTBP1, PTCD3, PTGES3, PTGR1, PTMA, PTMS, PTRH2, PTRHD1, PUF60, PUS1, PUS7, PYGB, PYM1, QKI, QPRT, QRSL1, RAB10, RAB21, RAB2A, RAB3GAP2, RAB5C, RAB7A, RAB8B, RACK1, RAD23B, RAD50, RALY, RAN, RANBP1, RANGAP1, RARS1, RBBP4, RBM10, RBM14, RBM25, RBM3, RBM39, RBM42, RBM45, RBMX, RBX1, RDX, REEP6, REXO2, RHOA, RHOC, RIDA, RNF213, RNH1, RO60, RPA3, RPL10A, RPL11, RPL12, RPL13, RPL14, RPL15, RPL17, RPL18, RPL18A, RPL19, RPL21, RPL22, RPL23, RPL23A, RPL24, RPL26L1, RPL27, RPL27A, RPL28, RPL29, RPL3, RPL30, RPL31, RPL32, RPL34, RPL35, RPL35A, RPL36, RPL36A, RPL36AL, RPL37A, RPL38, RPL4, RPL5, RPL6, RPL7, RPL7A, RPL8, RPL9, RPLP1, RPLP2, RPN1, RPN2, RPP14, RPP25L, RPP30, RPS11, RPS12, RPS13, RPS14, RPS15, RPS15A, RPS16, RPS18, RPS19, RPS2, RPS20, RPS21, RPS23, RPS24, RPS25, RPS27, RPS27L, RPS28, RPS29, RPS3, RPS3A, RPS4X, RPS5, RPS6, RPS6KA3, RPS7, RPS8, RPS9, RPSA, RRBP1, RRP1B, RRP7A, RRP9, RSU1, RTCA, RTCB, RTF1, RTN3, RTN4, RTRAF, RUVBL1, RUVBL2, RYR1, S100A11, S100A16, S100P, SAE1, SAP30BP, SAR1A, SARS2, SART3, SCARB2, SCFD1, SCP2, SCRN1, SDHA, SEC11A, SEC13, SEC23A, SEC23B, SEC24A, SEC24B, SEC24C, SEC24D, SEC31A, SEC61A1, SEC61B, SEC63, SEPSECS, SERBP1, SERPINB1, SERPINH1, SET, SF3A1, SF3B1, SF3B2, SF3B3, SF3B5, SF3B6, SFN, SFPQ, SH3BGRL3, SHMT2, SIN3A, SKIC8, SKP1, SLC1A5, SLC25A1, SLC25A11, SLC25A13, SLC25A24, SLC25A3, SLC25A5, SLC3A2, SLIRP, SLTM, SMARCA4, SMARCC1, SMC2, SMC4, SMCHD1, SMIM20, SMS, SND1, SNRNP200, SNRNP70, SNRPA, SNRPA1, SNRPB2, SNRPC, SNRPD1, SNRPD2, SNRPD3, SNRPE, SNRPF, SNRPG, SNU13, SNX3, SOD1, SOD2, SON, SORD, SPATS2L, SPR, SPTAN1, SPTBN1, SPTBN2, SPTBN4, SQSTM1, SRM, SRP14, SRP19, SRP54, SRP68, SRP72, SRP9, SRPK1, SRPK2, SRPRB, SRRM2, SRRT, SRSF1, SRSF11, SRSF2, SRSF3, SRSF5, SRSF6, SRSF7, SRXN1, SSB, SSBP1, SSR1, SSR4, SSRP1, STAU1, STIP1, STK24, STMN1, STMN2, STOML2, STRAP, STRBP, STT3A, STT3B, SUB1, SUPT16H, SUPT4H1, SUPT5H, SUPT6H, SURF2, SURF4, SYNCRIP, TAF5, TAGLN2, TALDO1, TARDBP, TARS1, TBCA, TBCB, TCAF1, TCOF1, TCP1, TECR, TF, TFAM, TFG, THOC2, THUMPD1, THUMPD3, TIMM50, TJP2, TKT, TLN1, TLN2, TMA16, TMCO1, TMED10, TMED5, TMEM109, TMEM167A, TMEM33, TMEM43, TMOD3, TMPO, TMX2, TNPO3, TOMM34, TOMM70, TOP1, TOP2A, TOP2B, TPD52L2, TPI1, TPM2, TPM3, TPM4, TPP1, TPP2, TPR, TPRG1L, TPT1, TRA2A, TRA2B, TRAP1, TRIM23, TRIM25, TRIM28, TRIM71, TRMT1, TRMT10C, TRMT11, TRMT112, TRMT1L, TRMT5, TRMT6, TRMT61A, TRNT1, TSN, TSPAN10, TSR1, TTN, TUBA1B, TUBA1C, TUBA4A, TUBB, TUBB3, TUBB4A, TUBB4B, TUBB6, TUBG1, TUFM, TWF1, TXN, TXNDC12, TXNDC17, TXNDC5, TXNL1, TXNRD1, U2AF2, U2SURP, UBA1, UBA2, UBA6, UBE2H, UBE2I, UBE2L3, UBE2O, UBR4, UBR5, UCHL1, UCHL3, UFM1, UGDH, UGGT1, UGP2, UNC45A, UPF1, UQCR10, UQCRB, UQCRC1, UQCRC2, USO1, USP10, USP14, USP15, USP39, USP5, USP9X, UTP3, UTRN, VAPA, VARS1, VAT1, VAV2, VBP1, VCL, VCP, VDAC1, VDAC2, VIL1, VIM, VIRMA, VKORC1L1, VPS13C, VPS29, VPS35, WASHC4, WASHC5, WDR1, WDR18, XPO1, XPO5, XPO7, XPOT, XRCC5, XRCC6, XRN2, XTBD1, YARS1, YBX1, YBX3, YTHDF1, YWHAB, YWHAE, YWHAG, YWHAH, YWHAQ, YWHAZ, ZC3H15, ZC3H18, ZC3HAV1, ZMPSTE24, ZNF326, ZNF593, ZRANB2
Column: supp_064006.117_Supplemental_Table_S1.xlsx-DENV2_and_4_Rep_1_and_Rep_2-Gene_names
Caption: Supplemental Material

Paper: PMC5959249 (part 2 of 2)
